Paper: PMC12108920
Source: Rummagene, which extracts columns of genes from supplementary tables. Genes are given as human symbols even where the study used another organism, and not in the table's order.

Column: biomolecules-15-00640.nxml-Table_1-Gene
Genes (15): IL6, PTGS2, MIF, MAP1LC3B, CD4, IL18, CD86, MAP2K7, CD163, CD8A, ZHX2, GAPDH, ARG1, CD74, IL10
